Paper: PMC6037782
Gene lists read by software from the paper's tables and supplementary files (Rummagene). Names were converted to human gene symbols, whatever the organism studied; row order is not kept.

Column: 41598_2018_Article_28748.nxml--Subject
Caption: genders. A summary of the clinical data of each subject is shown in Table **1**  Clinical data of the subjectsC1C2C3C4C5C6C7Mean
Genes (6): C2 C3 C4A C5 C6 C7
